Paper: PMC8382754
Gene lists read by software from the paper's tables and supplementary files (Rummagene). Names were converted to human gene symbols, whatever the organism studied; row order is not kept.

Column: 41598_2021_96566_MOESM2_ESM.docx-0-Unnamed_0
Caption: Supplementary Information 2
Genes (8): IL2 IL6 IL17A IL5 CCL2 IL10 CXCL10 ICAM1
